Paper: PMC4300494
Gene lists read by software from the paper's tables and supplementary files (Rummagene). Names were converted to human gene symbols, whatever the organism studied; row order is not kept.

Column: msb0010-0772-sd8.xlsx-ERKi_screen-GeneSymbol
Genes (89): AAK1 AKT3 ALK ALPK3 ANTXR1 BMP2K CAMK1D CAMK1G CDK17 CDK6 CDKL3 CHEK1 CLK3 CLSTN1 CSNK1A1L CSNK1G2 DDR1 DDR2 DGKH DGKI DHDDS DSTYK EGFR EPHA3 EPHA4 ERBB4 FGR FLT1 FLT3 GRK4 IGF1R JAK1 KALRN KSR2 LCK LIMK1 LYN MAP2K2 MAP2K4 MAP2K7 MAP3K10 MAP3K13 MAP3K3 MAPK9 MAPKAPK3 MARK4 MERTK MET MST1R MUSK NEK11 NEK3 NEK4 NR4A3 PAK1 PBK PDK1 PEAK1 PI4KA PIK3C2A PIK3C2B PIK3C3 PIK3R1 PLK1 PLK4 PRKACA PRKACB PRKCE PRKCI PRKDC PRKG1 PTK2 RAF1 RIOK3 ROCK1 RPS6KA2 SLTM STK35 STK36 STK4 TAOK1 TESK2 TP53RK TRIB2 TRPM6 TXK ULK2 WNK2 YES1

Column: msb0010-0772-sd8.xlsx-BRAFi_screen-GeneSymbol
Genes (136): AAK1 ABL1 AKT3 ALK ALPK2 ALPK3 ANTXR1 ARAF ATM ATR AURKB AURKC BMPR1A BMX BRDT BRSK2 BUB1 CAMK1D CAMK1G CCL13 CDK17 CDK20 CDKL4 CERK CHEK1 CLASP1 CLK3 CNKSR2 CSF1R CSNK1A1L CSNK1G2 DAPK2 DCLK3 DGKH DGKI DHDDS DSTYK DYRK1A DYRK2 EGFR EIF2AK3 EIF2AK4 EPHA3 EPHB3 ERBB3 ERBB4 FGFR4 FLT3 GPI GRK4 GRK5 GSK3B HASPIN HIPK1 IGF1R INSRR IRAK1 IRAK4 JAK2 KALRN LCK LYN MAP2K4 MAP2K7 MAP3K13 MAP3K15 MAPK8 MAPKAPK3 MARK1 MARK3 MAST3 MELK MERTK MET MST1R MTOR MUSK NEK1 NEK3 NEK4 NEK7 NLK NR4A3 NRBP2 NTRK3 PAK5 PASK PBK PDK4 PEAK1 PI4K2B PI4KA PIK3C2A PIK3C2B PIK3CA PIK3CB PIK3CG PIK3R1 PIK3R3 PLK1 PLK4 POMK PRKACB PRKCB PRKCE PRKCI PRKCZ PRKDC PRKG1 PRKG2 PTK2 RAC1 RAF1 RIOK2 RNMT ROCK1 RPS6KA2 RPS6KA3 SCYL2 SIK2 SRPK2 STK17A STK24 STK36 STK4 TLK1 TP53RK TRIB1 TRIB2 TRIM24 TRPM6 TRPM7 TXK TYRO3 VRK3 YES1

Column: msb0010-0772-sd8.xlsx-overlap-Unnamed_1
Genes (49): AAK1 AKT3 ALK ALPK3 ANTXR1 CAMK1D CAMK1G CDK17 CHEK1 CLK3 CSNK1A1L CSNK1G2 DGKH DGKI DHDDS EGFR EPHA3 GRK4 IGF1R KALRN LCK LYN MAP2K4 MAP2K7 MAP3K13 MAPKAPK3 MET NEK3 NEK4 NR4A3 PBK PEAK1 PI4KA PIK3C2A PIK3C2B PIK3R1 PLK4 PRKACB PRKCE PRKCI PRKG1 PTK2 RAF1 ROCK1 RPS6KA2 STK4 TP53RK TRIB2 TRPM6

Column: msb0010-0772-sd6.xlsx-TAB_1day_vs_CTL_WP-Gene_names
Genes (21): BCAM CERT1 ERBB3 FOXD3 HK2 IGF1R LAMB1 LAMC1 LOXL3 MAFF MR1 MYLK NIFK PTPRF SALL1 SPRY4 STAT2 TESC TNS3 UCK2 ZBTB21

Column: msb0010-0772-sd6.xlsx-TAB_3days_vs_CTL_WP-Gene_names
Genes (83): ACAN ATP6V1A AURKA AURKB BCAM CAVIN1 CD151 CD44 CD9 CDH13 CDH2 CNTNAP1 COL18A1 COL4A1 COL4A2 COLEC12 DAG1 DUSP11 EIF3H ENG ERBIN FCRLA FLRT3 FOXD3 GNE GPRC5B GTF2F1 HK2 HLA-A HLA-B HLA-C HSPA12A HSPG2 INPP5F ITGB1 ITGB5 JMJD1C LAMA5 LAMB1 LAMC1 LGALS3BP LIMK1 LOXL4 LRP1 LRRFIP1 LRRFIP2 MAP3K20 MAP4K4 MATN2 MFGE8 MORF4L2 MR1 MYLK NID1 NME4 NOTCH2 NRP2 PCDH1 PCDH7 PDLIM1 PDP1 PGRMC1 PLXNB2 PPAT PPM1G PREX1 PRKCA PTK7 PTPRF PTPRZ1 QKI RP2 SHROOM2 SLC4A1AP SORL1 SOX5 SPRY4 SRC TNS3 TRPM4 TRPM7 ZBTB21 ZNF512

Column: msb0010-0772-sd6.xlsx-TAB_3days_vs_1day-Gene_names
Genes (61): AGRN AK4 BCAM CAVIN1 CD151 CD9 CDH13 COL18A1 COL4A1 COL4A2 DAG1 ENG EPHA2 ERBIN FAT1 FCRLA FLRT3 GEMIN5 GPRC5B GTF2F1 HLA-A HLA-C HSPG2 ICAM1 INPP5F ITGB1 ITGB5 LAMA4 LAMA5 LAMB2 LAMC1 LGALS3BP LOXL2 LRP1 LRRFIP1 MAP3K20 MFGE8 MORF4L2 NID1 NME1 NME4 NRP2 PDLIM1 PDP1 PGRMC1 PGRMC2 PHF20L1 PLXNB2 PLXND1 PPM1F PSPH PTPRF RP2 SHROOM2 SLC4A1AP SORL1 SOX5 SPRY4 SRPK1 TRIO ZNF512

Column: msb0010-0772-sd5.xlsx-Volcano_TAB_1day_vs_CTL_WP-Gene_names
Genes (125): ACAN ADAMTS4 ADI1 ALAD ATAD2 BCAM CALD1 CAT CD109 CD99L2 CEP350 CERS2 CERT1 CSRP2 CYP27A1 DDX24 DDX5 DDX56 DMTN DNAJA1 DNMBP DOCK10 DSP DYNLT1 EFHD1 EPPK1 ERBB3 ERCC1 FAM234A FANCI FOXD3 FREM2 FRMD8 GALNT14 GFPT2 GMPR2 GPATCH4 GPC6 GRAMD2B GRN GYG1 H1-10 HELLS HK2 IGF1R IGFBP3 ITGA4 KIAA1671 KNOP1 KRT18 LAMB1 LAMC1 LANCL1 LOXL3 LSAMP LTV1 MAFF MAK16 MAT2A MCL1 MED15 MKLN1 MOXD1 MR1 MRFAP1 MRPS6 MYL9 MYLK NIFK NOM1 NPTXR NSA2 NUB1 NUCKS1 NUFIP2 P3H2 PALLD PALM2AKAP2 PCLAF PDCD4 PHPT1 PKIG PLAT PLOD2 POLR1F PREP PRKD1 PTPRF RHOJ RND3 RPL7L1 RPS19BP1 RRM2 RRP1 RRP7A RSL24D1 SALL1 SCO1 SEMA3C SESN3 SH3PXD2A SLC27A3 SLC4A7 SLC5A3 SLC7A1 SPRY4 STAT2 TBC1D10A TCAF1 TESC THBS1 TIMP1 TMEM201 TNS3 TOM1L2 TOP1 TRIM2 TRPV4 TUBB4A UCK2 UGP2 UHRF1 UTP20 VGF ZBTB21

Column: msb0010-0772-sd5.xlsx-Volcano_TAB_3days_vs_CTL_WP-Gene_names
Genes (395): A2M AASS ABAT ABRACL ACAA1 ACAN ACOT13 ACSF2 ACSL1 ACSS2 ADAM10 ADD1 AGRN AHNAK AHNAK2 ALAD ALDH1A3 ALDH3A2 ALDH4A1 ALDH6A1 ANXA6 APOC3 APOL2 APP ARHGEF40 ARL8A ARL8B ASAH1 ASNS ASPH ATAD2 ATP1B3 ATP2A2 ATP2C1 ATP6V1A AURKA AURKB B2M B3GLCT BCAM BCKDHA BCL7B BIRC6 BSG C8orf82 CACNA2D1 CADM4 CAMK2D CASP2 CAV1 CAV2 CAVIN1 CD151 CD44 CD59 CD9 CD99 CD99L2 CDC123 CDC27 CDH13 CDH2 CHAF1A CHAF1B CNTNAP1 COL18A1 COL4A1 COL4A2 COLEC12 CRABP2 CREG1 CRYAB CRYL1 CSDE1 CTNNA1 CTNNB1 CTNND1 CTSA CTSD CYB5A CYB5B CYB5R3 CYBRD1 CYP27A1 DAG1 DDX47 DDX5 DDX56 DEGS1 DGLUCY DKK3 DLG1 DMTN DNAAF5 DNAJA1 DNMT1 DSG2 DSP DUSP11 ECI1 ECI2 EFHD1 EHD3 EIF3A EIF3H EIF3L EIF4B EIF5 EMC3 EMILIN1 ENG EPB41L1 EPB41L2 EPDR1 EPHX1 EPPK1 ERBIN ERCC1 FABP5 FAH FAM234A FAP FAR1 FASN FASTKD2 FCRLA FIGNL1 FLNA FLNB FLRT3 FMR1 FN1 FOXD3 FREM2 FSTL1 GAP43 GAPVD1 GCAT GGPS1 GINS3 GINS4 GLUD2 GM2A GNA11 GNA13 GNAI2 GNB1 GNB2 GNB4 GNE GPRC5B GPX8 GRAMD2B GRN GRSF1 GSTK1 GSTM2 GTF2F1 H1-10 HK2 HLA-A HLA-B HLA-C HMCN1 HMGCL HSPA12A HSPA2 HSPA8 HSPG2 HSPH1 IGSF8 INPP5F ISOC1 ITGA1 ITGA2 ITGA4 ITGAV ITGB1 ITGB5 JMJD1C JUP KANK2 KIF16B KIF4A KIFC1 KPNA2 LAD1 LAMA5 LAMB1 LAMC1 LAMP1 LAMP2 LAMTOR2 LGALS3 LGALS3BP LIMCH1 LIMK1 LOXL4 LPCAT2 LRP1 LRRFIP1 LRRFIP2 LSAMP LSS LTV1 MAN2A2 MAP3K20 MAP4K4 MAT2A MATN2 MCCC1 MCCC2 MCL1 MCM2 MCM3 MCM4 MCM5 MCM7 MFGE8 MKLN1 MLH1 MMP14 MORF4L2 MOXD1 MPRIP MR1 MRPL13 MRTO4 MSH2 MT-ATP8 MTAP MVP MXRA7 MYH9 MYL6 MYLK MYO1B MYO1C MYOF NAPA NASP NDC1 NELFB NID1 NIPSNAP2 NME4 NNT NOTCH2 NPTXR NRAS NRP2 NUCKS1 NUFIP2 NUP50 OXCT1 PALLD PALM PAWR PBXIP1 PCDH1 PCDH7 PCLAF PCM1 PCYOX1 PDLIM1 PDP1 PDPR PEF1 PES1 PFDN2 PGRMC1 PITPNA PKD2 PLAT PLBD2 PLOD2 PLP1 PLXNA4 PLXNB2 PNP POLA1 POLD2 PPAT PPID PPM1G PPT2 PRC1 PREX1 PRKCA PRKD1 PRNP PTGFRN PTK7 PTPRF PTPRZ1 PUS7 QKI QTRT2 RAB32 RAI14 RAPH1 RFTN1 RHOJ RHOT1 RIF1 RP2 RPF1 S100A16 SAMHD1 SCP2 SDAD1 SDCBP SDE2 SDF2 SEC14L2 SEMA3A SEMA3C SERPINA3 SESN3 SH3KBP1 SHROOM2 SIAE SIPA1 SIPA1L2 SLC25A1 SLC25A10 SLC27A3 SLC3A2 SLC4A1AP SLC5A3 SLX9 SMARCAD1 SMARCD3 SMTN SORBS1 SORL1 SOX5 SPATA20 SPATS2L SPPL2A SPRY4 SPTAN1 SPTBN1 SQOR SRC SRM STRA6 STX12 STX7 STXBP3 SUN2 SUZ12 SVIL SYNE2 SYNE3 SYNM SYNPO TAGLN3 TBC1D10A TBXAS1 TFB2M TGM2 THBS2 TIMP1 TJP2 TNS2 TNS3 TOE1 TOM1L2 TOP1 TPM1 TRPM4 TRPM7 TRPV4 TSR1 TTI2 TTPAL UAP1 UBE2S UHRF1 UPP1 UQCRB USP11 UTP14A UTP20 UTRN VDAC3 VGF WDFY1 WDHD1 WDR76 ZBTB21 ZEB1 ZNF512 ZNF609

Column: msb0010-0772-sd5.xlsx-Volcano_TAB_3days_vs_1day_WP-Gene_names
Genes (303): AASDHPPT AASS ABAT ABRACL ACAA1 ACOT13 ACSS2 ADAMTS4 ADD1 AGRN AHNAK AHSA1 AK4 ALDH1A3 ALDH3A2 ALDH4A1 ALDH6A1 ANXA6 APOC3 APOL2 APP ARFGAP3 ARHGEF40 ARL8B ARSA ARSB ASAH1 ASNS ASPH ATOX1 ATP2A2 ATP2C1 ATP5PB B2M B3GLCT BCAM BCAT1 BCL2L13 C11orf68 CACYBP CADM4 CAV1 CAV2 CAVIN1 CD151 CD9 CD99 CDH13 CHAF1B CLCN3 CNOT12 COL18A1 COL4A1 COL4A2 CREG1 CRIM1 CRYAB CTSA CTSD CYB5A CYB5R1 CYB5R3 CYBRD1 DAG1 DBI DECR1 DEGS1 DLG1 DNAAF5 DNAJC5 DNM1 DSP ECI1 EEF2 EHD2 EHD3 EIF4B EIF4EBP1 EIF5 ELMO1 EMC3 EMILIN1 ENG EPB41L1 EPDR1 EPHA2 EPHX1 EPPK1 ERBIN ETFA FABP5 FAF1 FAH FAP FASN FAT1 FCRLA FGF2 FKBP9 FLNB FLRT3 FN1 FSTL1 FTL GAA GAP43 GCAT GEMIN5 GGCT GGPS1 GINS3 GINS4 GLO1 GLOD4 GM2A GNA11 GNA13 GNB1 GNS GPRC5B GRN GSS GTF2F1 H6PD HARS1 HEXA HLA-A HLA-C HPRT1 HSPA2 HSPG2 ICAM1 IGFBP2 IGFBP3 IGFBP6 IGSF8 INPP5F ISOC1 ITGA1 ITGA2 ITGA3 ITGA4 ITGAV ITGB1 ITGB5 IVD JUP KANK2 LAD1 LAMA4 LAMA5 LAMB2 LAMC1 LAMP1 LAMP2 LAMTOR1 LAMTOR2 LEMD2 LGALS3 LGALS3BP LIMCH1 LMO7 LOXL2 LRP1 LRRFIP1 LSS MAN2A2 MAP3K20 MAT2A MFGE8 MORF4L2 MOSPD2 MOXD1 MPRIP MT-ATP8 MTAP MXRA7 MYO1C MYO6 MYOF NAP1L4 NAV1 NCAPG NCEH1 NDUFA13 NID1 NIPSNAP2 NISCH NME1 NME4 NNT NPTXR NRAS NRP2 NUDC NUDT15 OSBPL6 OXCT1 PALM PALM2AKAP2 PBXIP1 PCYOX1 PDCD5 PDLIM1 PDP1 PFDN2 PFDN5 PGRMC1 PGRMC2 PHF20L1 PKD2 PLBD2 PLEKHA4 PLOD2 PLXNB2 PLXND1 PNP POLR1E PPID PPM1F PRCP PRNP PSAP PSMB5 PSPH PTPRF PYGB PYGL RAB32 RAB5C RAI14 RANBP1 RAPH1 RFTN1 RHOJ RND3 RP2 S100A1 S100A13 S100A16 SAMHD1 SCP2 SDCBP SEC14L2 SEC23B SERPINA3 SERPINB1 SH3KBP1 SHROOM2 SLC16A1 SLC25A1 SLC25A24 SLC25A40 SLC3A2 SLC4A1AP SLC7A1 SMC4 SNTB2 SNX1 SORBS1 SORD SORL1 SOX5 SPATS2L SPCS3 SPPL2A SPRY4 SQOR SRPK1 STIP1 STRA6 SUN1 SUN2 SVIL SYNE3 SYNPO TAGLN3 TBXAS1 TCIRG1 TIMP3 TMEM201 TMEM263 TOMM34 TPM1 TPP1 TRIO TRPV4 TSNAX TTI2 TXNDC17 TXNL1 UAP1 UBE2V2 UCHL3 UFM1 UPP1 UQCRB UQCRC1 UQCRC2 UTRN VGF WDFY1 ZNF512

Column: msb0010-0772-sd5.xlsx-Volcano_TAB_1dayVsCTL_1Phospho-Gene_names
Genes (486): AAK1 ACIN1 ACTL6A ADAM17 ADAR ADD2 ADD3 ADNP AFAP1 AGFG1 AHCTF1 AHNAK AKAP1 AKAP11 AKAP12 AKAP13 AKIRIN2 ALDOA ALG3 AMOTL1 ANKHD1 ANKRD11 ANLN ARHGAP21 ARHGAP5 ARHGEF11 ARHGEF40 ARHGEF6 ASAP1 ASH1L ASPM ATAD2 ATN1 ATP13A3 ATRIP ATRX ATXN2 ATXN2L BACC1 BAG3 BAZ1A BAZ1B BAZ2A BBX BCL2L13 BOD1L1 BRD1 BRD4 BRD7 C1orf198 CAD CALD1 CAMSAP2 CCDC86 CCNE2 CCNT2 CDC42EP1 CDC42EP3 CDCA2 CDK13 CENPB CENPC CENPU CEP170 CEP43 CEP55 CFAP97 CHAMP1 CHCHD3 CHD4 CIC CLTC CNOT12 CNOT4 COIL CPEB4 CRTC2 CSPP1 CTDSPL2 CTNND1 DBN1 DBNDD1 DBNL DCP1A DCP1B DDB2 DDX21 DDX5 DEK DENND4A DENR DGCR8 DLC1 DLGAP4 DMTN DNAJC2 DOCK4 DOCK7 DOT1L DPF2 DPYSL2 DPYSL3 DST DTL DTX3L EEF1D EHBP1 EIF4B EIF4G1 EIF4G2 EMSY ENAH EPB41L2 EPB41L3 EPS15L1 ERF ERRFI1 ESCO2 ESF1 ETS1 ETV3 FAM131B FAM171A1 FARP1 FASN FHOD1 FKBP15 FLNA FLNC FLYWCH2 FNBP4 FOSL1 FOSL2 FOXK1 FOXK2 FRMD4A FRMD6 FRMD8 FTSJ3 GFPT2 GGT7 GIGYF2 GTF2I GTF3C2 GTF3C4 H1-4 HAUS6 HDGF HIVEP3 HMGA1 HMGXB4 HNRNPA3 HPS5 HUWE1 ICE1 IFI16 ILF3 INPP5F INTS10 IRS2 ITGA4 ITPKB ITPR3 ITPRID2 JUNB KANK2 KAT7 KATNIP KHDRBS1 KIAA0319L KIF11 KIF18B KIF20A KIF23 KLC1 KMT2C KPNA2 LAD1 LARP1 LARP4 LASP1 LEMD3 LENG8 LIG1 LIMA1 LIMCH1 LMNA LMNB2 LMO7 LRP12 LRWD1 MACROH2A1 MAGED2 MAP1A MAP1B MAP4 MAP4K4 MAP7D1 MARCKS MARCKSL1 MARF1 MAVS MCF2L MEF2A MGA MGRN1 MICAL1 MICALL1 MIDEAS MIEF1 MINDY1 MINDY4 MIOS MKI67 MPRIP MSH6 MTA1 MTDH MTX3 MYBBP1A MYLK NACAD NASP NAV1 NCBP1 NCOR2 NDRG1 NDRG3 NEFM NES NF1 NFAT5 NFATC2 NFIC NFKB1 NHERF1 NHERF2 NHSL1 NIBAN2 NIFK NMT1 NOL4L NOP2 NOP56 NOPCHAP1 NOTCH2 NQO1 NRIP1 NSD2 NUCKS1 NUCLEOLIN NUFIP2 NUMA1 NUP107 NUP188 NUP35 NUP50 NUP98 OBSL1 OCIAD1 ORC1 ORC2 OSBPL8 OTUD5 PAICS PALM PALM2AKAP2 PAPOLA PARN PATL1 PAXX PBRM1 PBXIP1 PCDH7 PCM1 PDCD4 PDE4B PDLIM5 PDS5B PEX19 PFKFB3 PHC3 PHF14 PHF3 PHLDB1 PHLDB2 PI4K2A PI4KA PJA2 PKN2 PLEC POLDIP3 POLR2A POM121C POU2F1 PPFIBP1 PPID PPIP5K2 PPP1R10 PPP1R12A PPP1R18 PPP4R2 PRC1 PROSER2 PRRC2A PRRC2B PRRC2C PSIP1 PSMD1 PTK2 PTMS PTPN3 PTPRA PTPRZ1 PUM1 PXN PYGO2 RAB11FIP5 RAI14 RANBP10 RANBP3 RASA3 RB1 RB1CC1 RBL1 RBL2 RBM15 RBM15B RBM17 REEP3 RELCH RERE RMDN3 RNF213 RPP30 RPS6KA3 RRBP1 RRN3 RRP1B RUSC2 SACS SALL1 SASH1 SCAF11 SCAMP3 SCML2 SCRIB SEC22B SEMA4C SENP1 SENP7 SERBP1 SETDB1 SETX SF3B2 SH2B3 SH3BP1 SH3BP4 SH3KBP1 SH3PXD2A SHROOM4 SIPA1 SIPA1L1 SIPA1L2 SLC6A15 SMARCA4 SMARCC2 SMNDC1 SMPD4 SNAP23 SNRNP70 SORBS1 SORBS2 SORBS3 SOX13 SOX5 SPAST SPECC1 SPECC1L SPEN SPRY4 SPTBN1 SQSTM1 SRFBP1 SRGAP2 SRRM2 SRSF6 SRSF8 SSH2 STAMBPL1 STIM1 STIM2 STIP1 STK10 STK11IP STRA6 STRN3 STX1A SUN2 SVIL SYMPK SYNM SYNRG TANC1 TANK TASOR TBC1D10B TBC1D15 TBC1D4 TBCEL TBX2 TCF12 TCF20 TCF3 TCOF1 TELO2 TERF2IP TGFB1I1 THRAP3 TJAP1 TLE3 TLE4 TLN1 TLN2 TMEM230 TMPO TNFAIP3 TNIK TNS1 TNS3 TOMM34 TOP2A TOR1AIP1 TP53BP1 TPD52L2 TPR TRA2B TRIM47 TRIP10 TRO TRPM4 TRPS1 TSC22D4 TTC7A TTF1 UBAP2L UBR4 UCKL1 USP1 USP10 UTP14A VAPB VCL VCPIP1 VGLL4 VIM VPS72 WAPL WDR11 WDR44 WIZ WRNIP1 XRCC1 YRDC ZBTB21 ZC3H13 ZC3HC1 ZDHHC5 ZDHHC8 ZEB2 ZFC3H1 ZFR ZMYM2 ZMYM3 ZMYND8 ZNF106 ZNF217 ZNF280C ZNF318 ZNF462 ZNF608 ZNF609 ZNF638 ZNF697 ZYX ZZZ3

Column: msb0010-0772-sd5.xlsx-Volcano_TAB_1dayVsCTL_2Phospho-Gene_names
Genes (101): ACIN1 ADAM9 ADD3 AHNAK AKAP12 AMOTL1 ANLN BAIAP2L1 BIN1 CCDC86 CDC42EP3 CEP170 CHAMP1 CSNK1E CTPS1 CTTN DCBLD2 DCP1A DMTN DNAJC2 DTL EEF1D EPS15L1 EZH2 FRMD6 GIGYF2 GTF2F1 HIVEP3 HMGXB4 IRS2 JUNB KIAA0319L LAD1 LARP1 LIMA1 LIMCH1 LMNA LMNB1 LMNB2 MAP1A MAP1B MAP2 MAPK3 MARCKS MCM2 MICALL1 MYLK NAB2 NACAD NES NIBAN2 NOP56 NUP188 NUP214 PATL1 PCDH7 PCM1 PDS5B PKP4 PLEC PML PNPLA6 PRRC2C RALGAPA1 RANBP10 RB1 RBL2 REEP3 RPS6 SCAF11 SCARF2 SF3B2 SLC20A1 SORBS2 SOX5 SPTBN1 SQSTM1 SRPK2 SRRM2 TANC2 TBX2 TEX2 TLE3 TOR1AIP1 TP53BP1 TRIM2 TRIO TRPS1 TTC28 UBAP2L VCPIP1 VIM VPS50 WIZ ZBTB21 ZC3H13 ZC3H4 ZC3HC1 ZNF106 ZNF217 ZNF609

Column: msb0010-0772-sd5.xlsx-Volcano_TAB_1dayVsCTL_3Phospho-Gene_names
Genes (9): AAK1 IRF2BPL LARP1 MAP7D1 NES PCYT1A PNISR PRRC2A RPS6

Column: msb0010-0772-sd5.xlsx-Volcano_TAB_3daysVsCTL_1Phospho-Gene_names
Genes (502): AAK1 ABI1 ABI2 ACACA ACAP2 ACIN1 ADAM17 ADAR ADD1 ADD2 ADD3 ADGRL2 AFAP1 AHCTF1 AHNAK AKAP11 AKAP12 AKAP13 AMOTL1 AMPD2 ANAPC1 ANKHD1 ANKIB1 ANLN ANTXR1 ARAP3 ARHGAP21 ARHGAP39 ARHGAP5 ARHGEF11 ARHGEF17 ARHGEF2 ARHGEF40 ARL6IP6 ARVCF ASAP1 ASH1L ASPM ASXL2 ATAD2 ATN1 ATRX ATXN2L BACC1 BAZ1B BCL2L13 BCLAF1 BIN1 BOD1L1 C1orf226 C2CD2 C2CD5 CAD CALD1 CARMIL1 CAV1 CAVIN1 CCAR1 CCAR2 CCDC86 CCDC9B CCNE2 CCNT2 CCNY CDC25B CDC42BPA CDC42EP3 CDCA2 CDCA3 CDK16 CDK18 CENPB CENPC CENPF CENPU CEP43 CEP55 CERT1 CFAP97 CHAF1B CHAMP1 CHD9 CIC CIZ1 CLASP1 CLN3 CLTC CNOT12 CNOT4 CRIP2 CRTC2 CTDSPL2 CTNNA1 CTNNA3 CTNND1 CTPS1 CYBRD1 DAB2 DARS1 DBN1 DBNL DCP1A DCP1B DDX21 DDX5 DEK DENND4A DGCR8 DMTN DMXL1 DNAJC19 DNAJC2 DNM1L DNMT1 DOCK4 DOT1L DPYSL2 DPYSL3 DTL DTX3L DYNC1LI1 EAF1 EDC3 EHBP1 EIF4B EIF4EBP1 EIF4G1 EML3 EPB41L1 EPB41L2 EPB41L3 EPS15 ERF ERRFI1 ESCO2 ESF1 ETS1 ETV3 EXOC7 EYA4 FAM131B FAM193A FASN FGD1 FHOD1 FKBP15 FLNA FLNB FLNC FLYWCH1 FLYWCH2 FMNL2 FOXD2 FOXK1 FRMD4A FRMD6 FRMD8 GAPDH GATAD2B GIGYF2 GORASP2 GPATCH8 GRB10 GTF3C1 HABP4 HDGF HELZ2 HIVEP3 HMGXB4 HNRNPA1 HPS4 HPS5 HS1BP3 HUWE1 ICE1 IFI16 INCENP INF2 INPP5F INTS10 IRS2 ITPKB ITPR3 ITPRID2 JUNB KANK2 KAT7 KIAA0319L KIAA1217 KIF11 KLC1 KMT2C KSR1 LAD1 LARP1 LARP4 LIMCH1 LIMK1 LMNA LMNB1 LMNB2 LMO7 LRCH4 LRRFIP2 LRWD1 LZTS2 MAP1A MAP1B MAP1S MAP4 MAP4K4 MAP7D1 MARCKS MCF2L MCM2 MCM6 MEF2C MGA MICAL1 MICAL3 MICALL1 MICALL2 MIEF1 MINDY1 MINDY4 MINK1 MKI67 MORC2 MPRIP MRTFB MTA1 MTDH MTFR1L MTX3 MYBBP1A MYCBP2 MYH9 MYLK MYO18A MYOF NACAD NAF1 NASP NAV1 NCBP1 NCOR2 NDRG1 NECTIN2 NEDD4L NEFM NEK1 NES NF1 NFAT5 NFATC4 NFIC NFKB1 NHSL1 NIBAN2 NIFK NOL4L NOP2 NOP58 NOPCHAP1 NQO1 NRBP2 NSD2 NUCB1 NUCKS1 NUCLEOLIN NUFIP2 NUMA1 NUP107 NUP35 NUP50 NUP98 ORC2 ORC6 OSBPL3 OTUD7B PAK2 PALLD PALM2AKAP2 PANK2 PARVA PATL1 PAXX PBXIP1 PCDH1 PCDH7 PCM1 PCYT1A PDCD4 PDE1C PDLIM1 PDLIM5 PDS5B PDXDC1 PDZRN3 PEAK1 PEX1 PHC3 PHF14 PHF3 PHLDB1 PHLDB2 PI4K2A PIAS1 PIEZO1 PLEC PLEKHA4 PNISR POLR2A POU2F1 PPAN PPFIBP1 PPHLN1 PPID PPP1R10 PPP1R12A PPP1R18 PPP1R9B PPP4R2 PPP4R3A PRC1 PRKAB2 PRKCD PRR12 PRR14L PRRC2A PRRC2B PRRC2C PSMD1 PTK2 PTMS PTPN2 PTPRA PTPRZ1 PUM1 PXN PYGO2 RAB11FIP5 RAI14 RALGPS2 RAMAC RANBP10 RANBP3 RB1 RBL1 RBM15 RERE RIF1 RIOK1 ROBO1 RPP30 RPRD1B RPS6KA3 RPTOR RRN3 RRP1B RSF1 RUSC2 SACS SALL1 SAMD1 SASH1 SCAF8 SCML2 SCRIB SDE2 SEMA4C SERBP1 SETDB1 SF3B2 SHROOM4 SIPA1L1 SIPA1L2 SKA3 SLC17A5 SLC9A1 SMARCC2 SMTN SNTB1 SNTB2 SORBS1 SORBS3 SOX10 SOX13 SOX5 SOX8 SP100 SPECC1L SPEN SPIRE1 SPRED1 SPRED2 SPRY4 SPTAN1 SPTBN1 SRCIN1 SRFBP1 SRGAP2 SRRM2 STARD13 STAU1 STIM1 STIM2 STK10 STMN1 STX1A SUN2 SUPT6H SYNM SYNPO SYNRG TAGLN2 TAOK1 TARS3 TBC1D10B TBC1D15 TBC1D4 TBCEL TBX2 TCF12 TCF20 TCF3 TCOF1 TELO2 TERF2IP TFDP1 TGFB1I1 TGOLN2 THOC2 THRAP3 THUMPD1 TJAP1 TJP2 TLE1 TLE4 TLN1 TLN2 TMEM87A TNC TNIK TNS2 TNS3 TOE1 TOMM34 TOP2B TP53BP1 TP53BP2 TPD52L2 TPI1 TPMT TPR TPX2 TRIM28 TRIM47 TRPM4 TRPS1 TSC22D4 TTC7A TTYH3 UBAP2L UCKL1 UFD1 USP1 USP10 USP24 VAPB VCL VGLL4 VIM WAPL WDCP WDR44 WDR7 WIZ WRNIP1 YAP1 ZBTB21 ZC3H13 ZC3HC1 ZDHHC5 ZDHHC8 ZEB2 ZFC3H1 ZKSCAN8 ZMYM2 ZMYM3 ZMYND8 ZNF106 ZNF217 ZNF280C ZNF462 ZNF532 ZNF536 ZNF608 ZNF609 ZNF638 ZNF800 ZZZ3

Column: msb0010-0772-sd5.xlsx-Volcano_TAB_3daysVsCTL_2Phospho-Gene_names
Genes (95): ACIN1 ADD3 AHNAK AKAP12 AKAP13 AMOTL1 ARHGAP5 ARHGEF11 ARID4B ASAP1 ATRX BAIAP2L1 BIN1 CDC42EP3 CEP170 CHAMP1 DNAJC2 DOCK10 DTL EZH2 FOXK1 FRMD6 FXR2 GIGYF2 GTF2F1 GYS1 HIVEP3 HSPB1 ICE1 IRS2 JMJD1C LARP1 LIG1 LIMCH1 LSM14A MAP1B MAP2 MAPK1 MAPK3 MCM2 MLF2 MYLK NACAD NDRG1 NES NIBAN2 NOP58 NUCKS1 NUP188 NUP214 PATL1 PCDH1 PCDH7 PDS5B PEAK1 PKP4 PLEC PML RALGAPA1 RALGPS2 RANBP10 RB1 RBL2 REEP3 RUNX1 SCAF11 SCML2 SF3B2 SLC20A1 SORBS2 SOX5 SPTBN1 SQSTM1 SRGAP2 SRPK2 SRRM2 TANC2 TBX2 TEX2 TGFB1I1 THRAP3 TICRR TLE3 TRIM2 TRPS1 TSLIG2 TTC28 UBAP2L WAPL ZBTB21 ZC3H4 ZC3HC1 ZNF106 ZNF217 ZNF609

Column: msb0010-0772-sd5.xlsx-Volcano_TAB_3daysVsCTL_3Phospho-Gene_names
Genes (10): AAK1 ADD3 IRF2BPL LARP1 NES PCYT1A PNISR RPS6 SPTBN1 TOR1AIP1

Column: msb0010-0772-sd5.xlsx-3daysVs1day_TAB_1phospho-Gene_names
Genes (266): AAK1 ADAR ADD1 ADD2 ADD3 ADGRL2 ADNP AHNAK AKAP12 AKAP13 AMPD2 ANAPC1 ANKRD11 ANLN ANTXR1 APPL1 ARHGAP39 ARID4B ARID5B ARVCF ATAD2 ATP13A3 ATRX ATXN2L BACC1 BAG3 BAZ1B BCL2L13 BRD1 CAMSAP2 CARMIL1 CDC42EP3 CDCA2 CDCA3 CDCA8 CDK18 CEP170 CEP55 CHAF1B CHAMP1 CHD3 CIZ1 CLN3 CNOT12 CTNNA3 CYBRD1 DBNL DDX21 DEK DFFA DLGAP4 DMXL1 DNMT1 DOCK4 DPYSL2 DST DTX3L DYNC1LI1 DYNC1LI2 EEF1D EHBP1 EIF4B EML3 EPB41L1 EPB41L2 EPB41L3 EPS15 ETS1 EZH2 FARP1 FBXL20 FLNA FLNB FLYWCH1 FMNL2 FNBP4 FOXD2 FRMD6 GLI3 GRB10 GTF2I GTF3C1 GTF3C4 HABP4 HAUS6 HEXIM2 HIVEP3 HMGA1 HPS4 HS1BP3 HSPB1 HSPH1 ICE1 IFI16 INPP5F ITPRID2 KANK1 KANK2 KIAA1217 KIF11 KIF15 KIF23 KSR1 LAD1 LARP1 LARP4 LIG1 LIMA1 LIMCH1 LMNA LMO7 LRRFIP2 LRWD1 MACROH2A1 MAGED2 MAP1A MAP1B MAP4 MAP4K4 MAP7D1 MARCKS MARCKSL1 MCM2 MCM4 MEF2C MIA2 MICAL1 MICAL3 MICALL1 MKI67 MPRIP MRTFB MSH6 MTDH MXRA7 MYO18A MYOF NACAD NAV1 NCAPH2 NEDD4L NEFM NES NFATC2 NFATC4 NFKB1 NHSL1 NOPCHAP1 NRIP1 NUCB1 NUCLEOLIN NUFIP2 NUP35 NUP98 OSBPL3 PBRM1 PBXIP1 PCDH1 PCDH7 PCM1 PDCD4 PDE4B PDS5B PDZRN3 PEAK1 PEX19 PHLDB2 PI4K2A PI4KB PIEZO1 PJA2 PLEC POLD3 PPAN PPP1R12A PPP4R3A PRRC2B PTPN2 PTPRZ1 PXN RAI14 RALGPS2 RASA3 RB1CC1 RBMXL1 REEP3 RIF1 RIOK1 RRBP1 RRP1B SALL1 SAMD1 SASH1 SCRIB SEC16A SF3B1 SH3BP1 SH3KBP1 SHROOM2 SIPA1L1 SIPA1L2 SLC4A2 SLC6A15 SMARCC2 SMTN SNTB1 SNTB2 SOX10 SOX5 SOX8 SP100 SPECC1L SPRED1 SPTAN1 SRCIN1 SRRM2 SRSF2 SRSF8 STAMBPL1 STAU1 STIP1 STMN1 STUB1 SVIL SYNM SYNPO SYNRG TANK TCOF1 TERF2IP TGOLN2 TIAM1 TJAP1 TJP2 TLE4 TLN2 TMPO TNC TNIK TOP2A TOR1AIP2 TP53BP1 TP53BP2 TPI1 TRIM47 UBAP2L UHRF1 VCL VIM WDHD1 WRNIP1 XRCC1 ZBTB21 ZC3HAV1 ZDHHC20 ZEB2 ZFC3H1 ZFR ZMYM3 ZNF106 ZNF385A ZNF532 ZNF536 ZNF608 ZNF800 ZYX

Column: msb0010-0772-sd5.xlsx-3daysVs1day_TAB_2phospho-Gene_names
Genes (48): ACIN1 ADD3 AHNAK AKAP12 BIN1 CCDC86 CDC42EP3 CTNND1 DMTN DOCK10 DPYSL2 EEF1D EZH2 HIRIP3 HMGXB4 LAD1 LIG1 LIMA1 LIMCH1 LMNA MAP1A MAP1B MCM2 MLF2 MPRIP MYLK NES PARG PCM1 PEAK1 PKP4 PNPLA6 RALGAPA1 RALGPS2 RB1 RBL2 RPTOR SASH1 SIPA1L2 SYNM THRAP3 TICRR VIM VPS13D VPS50 WAPL ZNF106 ZYX

Column: msb0010-0772-sd5.xlsx-3daysVs1day_TAB_3phospho-Gene_names
Genes (6): ADD3 CCDC86 LMNA MAP7D1 NES RPS6
